Paper: PMC7317313
Gene lists read by software from the paper's tables and supplementary files (Rummagene). Names were converted to human gene symbols, whatever the organism studied; row order is not kept.

Column: 9369341.f1.docx-0-Genes
Caption: Table S1: the primers of hub genes  Click here for additional data file
Genes (10): CD34, CD93, CDH5, EMCN, FLT1, FLT4, GAPDH, KDR, PTPRB, ROBO4

Column: 9369341.f2.xlsx-Sheet1-nodeName
Caption: Table S2: nodes—green  Click here for additional data file
Genes (427): A2M, ABCB1, ABCC9, ABCG2, ABI3, ACE, ACVRL1, ADAMTS7, ADAMTSL2, ADCY4, ADCY5, ADGRA2, ADGRL4, AFAP1L1, AGTR1, AKR1E2, ANGPT2, ANO2, AOC2, AOC3, APLNR, APOL5, APOLD1, AQP1, AQP7, ARAP3, ARHGEF15, ARHGEF25, ASPA, ASPRV1, ATP1B2, ATP2A3, AVPR1A, AVPR2, B4GALNT1, BCL6B, BTNL9, C1QTNF2, C1QTNF9B, C20orf202, C3orf70, CA2, CA4, CABP1, CACNA1A, CACNA1C, CACNA1H, CACNG8, CALCRL, CALHM2, CALHM5, CAPN11, CASP12, CASQ2, CAVIN2, CCDC141, CCDC3, CCL14, CCM2L, CD248, CD34, CD36, CD93, CDA, CDH13, CDH5, CETP, CFAP74, CHRD, CHRM3, CLDN5, CLEC14A, CLEC1A, CLEC3B, CLMN, CNRIP1, COL15A1, COL18A1, COL25A1, COL4A1, COL4A2, COL5A3, COL9A1, COLEC11, CORO2B, COX4I2, COXFA4L2, CPLX1, CPNE2, CSMD2, CSPG4, CYGB, CYP26B1, CYP4X1, CYSLTR1, CYYR1, DAAM2, DACT3, DCLK2, DCLK3, DENND2A, DGKB, DLL1, DLL4, DNAI2, DNASE1L3, DOC2B, DOK6, DPF3, DUOX2, DUOXA2, DYNC1I1, DYSF, EBF1, EBF2, EBF3, ECM2, ECSCR, EDIL3, EDNRB, EEPD1, EFCC1, EGFL7, EGFLAM, ELFN1, ELMO1, ELN, ELOVL2, EMCN, ENG, ENPEP, EPAS1, EPHA3, ERG, ESAM, EXOC3L1, F2RL3, FAM110D, FAM124B, FAM162B, FAM167B, FAM241A, FBXO17, FEZ1, FGD5, FGF12, FHL5, FILIP1, FILIP1L, FLI1, FLT1, FLT4, FMNL3, FOXC1, FOXF1, FOXS1, FRZB, FSCN1, FZD4, FZD9, GABRD, GABRG1, GASK1B, GATA2, GDF7, GFOD1, GIMAP1, GIMAP4, GIMAP5, GIMAP6, GIMAP7, GIMAP8, GIPC2, GIPC3, GJA5, GJC1, GNG11, GNG2, GPIHBP1, GPR17, GPR176, GPR4, GRB10, GYPC, HECW2, HEY1, HEYL, HIC1, HIGD1B, HLX, HRC, HSD11B2, HSPA12B, HTR1F, HTRA1, HYAL1, INKA1, IRAG1, ITGA1, ITGA10, ITGA5, ITGA8, ITM2A, JAG2, JAM2, JAM3, KCNB1, KCNC4, KCNE3, KCNE4, KCNJ8, KCNN2, KCNN3, KDR, KIF26A, KITLG, KLF2, LAMA4, LAMB4, LAYN, LDB2, LDB3, LDLRAD2, LGI4, LHFPL6, LHX6, LIMS2, LIPG, LIX1L, LMO2, LMOD1, LOXL2, LRRC17, LRRC32, LRRC4, LRRC4B, LRRC70, LRRC8C, LYL1, MAPK11, MAPK12, MCAM, MCF2L, MEF2C, MEOX2, MFNG, MLKL, MMRN2, MPPED2, MSI1, MSRB3, MSX1, MTSS1, MUC3A, MYCT1, MYH11, MYLK, MYO7B, MYOM1, NCALD, NES, NEURL1B, NEXN, NFASC, NHERF2, NOS3, NOSTRIN, NOTCH3, NOTCH4, NOVA2, NPR1, NPY5R, NRARP, NRIP2, NRN1, OTOGL, P2RY1, P2RY14, P2RY8, P3H2, PALMD, PAMR1, PARVB, PCDH12, PCDH17, PDE1B, PDE2A, PDE3A, PDE7B, PDE8B, PDGFB, PDGFD, PDGFRB, PDZD4, PEAR1, PECAM1, PGM5, PIEZO2, PIK3R3, PLAC9, PLCL1, PLCL2, PLN, PLPP1, PLPP7, PLVAP, PLXNB3, PODXL, POPDC1, POPDC2, PPARGC1B, PPM1F, PPP1R14A, PRKG1, PRR16, PRRG3, PTPRB, PYGM, PZP, QRFPR, RAMP2, RAMP3, RAPGEF4, RASGRF2, RASGRP3, RASIP1, RASL11A, RASL12, RCAN2, REEP1, REM1, RERG, RFLNB, RFTN2, RFX8, RGCC, RGS5, RHOBTB1, RHOJ, RIPOR3, RNASE1, RNF152, ROBO4, RTN4RL1, RUNDC3B, RUNX1T1, SAMD14, SCARF1, SCN4B, SELE, SEMA3G, SEMA6A, SEMA6B, SEPTIN4, SGK1, SH2D3C, SH3RF3, SH3TC1, SHANK3, SLC10A4, SLC26A7, SLC38A11, SLC5A4, SLC6A1, SLC9A9, SLCO1C1, SLCO2A1, SMIM10, SMTN, SOCS2, SOX17, SOX18, SOX7, SPAAR, SPARCL1, SPNS2, SPRY4, ST3GAL2, STAB1, STARD8, STC2, SYDE1, SYN3, SYNM, SYT15, TAL1, TAMALIN, TBX15, TBX2, TBXA2R, TCF4, TCF7L1, TEK, TFPI, THBD, THSD1, THSD7B, THY1, TIE1, TIPE1, TM4SF18, TMC7, TMEM150C, TMEM204, TMEM255B, TMEM47, TMEM88, TNN, TP53I11, TPM2, TPPP3, TRPC4, TRPC6, TSPAN18, TSPAN7, USHBP1, VASH1, VIP, VIPR1, VWA1, VWF, WSCD2, ZEB1, ZEB2, ZNF423, ZNF467, ZNF521
